Paper: PMC5788352 (part 1 of 4)
Gene lists read by software from the paper's tables and supplementary files (Rummagene). Names were converted to human gene symbols, whatever the organism studied; row order is not kept.

Column: pone.0191701.s007.xlsx-S3_Somatic_Mutations_SNVs-Unnamed_7
Caption: least one of the five variant classification databases (SIFT, Polyphen, MutationTaster, MutationAssessor, FATHMM, LR) (**S3 Table**)  List of filtered and annotated somatic mutations (SNVS).(XLSX)  Click here for additional data file
Genes (14): HRAS, PTEN, CASP8, TP63, NOTCH1, IRF6, CDKN2A, TP53, PIK3CA, RB1, FBXW7, FAT1, KMT2D, NSD1

Column: pone.0191701.s005.xlsx-S1_Focal_sCNAs-Unnamed_5
Caption: of 47 significantly recurrent amplified regions and 69 deleted regions (q-value<0.1) (Fig 3 and **S1**)  GISTIC list of focal copy number amplifications and deletions.In red regions significantly associated with overall survival and head and neck cancer related genes.(XLSX)  Click here for additional data file
Genes (52): ARSA, CLN8, AP2A2, EPHA5, ADAM2, COL13A1, GAS2, ADCYAP1, ALDOA, F7, PAX9, CENPC, BYSL, BMP8B, GRB7, GNA12, ATP5ME, ATP11B, LTBP1, TOM1L1, FOXA1, CPM, NSF, NDUFS6, AIRE, POU3F2, BIRC3, CBFA2T3, CDKN2B, PHF3, FGF4, CYB5A, APRT, FGF3, PLCB4, BOK, SFSWAP, DDHD2, NKX2-4, PRIM2, ACTB, CHL1, PARD3, FOXB1, ADAM8, CALCR, SLC34A1, ARHGDIB, H2BC18, OGFOD3, PIBF1, ACO1

Column: pone.0191701.s005.xlsx-S1_Focal_sCNAs-Unnamed_6
Genes (52): COL9A2, PCDH7, NEUROD2, FGF4, DCUN1D1, CDK6, SLC25A21, SERPINB2, SDHA, ATP2A1, MMP7, LRRC37A, NSD3, DMRT1, ICA1, NELL1, MTAP, RGS14, LGSN, ULK1, GPER1, SNAP25, ADARB1, CD151, CDH15, CSN1S1, ACR, IFNG, CNTN6, CHKB, ART4, CTBP1, F10, CYP2E1, CDK11B, DTYMK, IDO1, RUNX2, MYOM2, CA10, CETN1, PTTG1IP, KIF2B, SPAST, ICE2, MIA2, ABCA2, DNA2, CACNA2D1, GOLGA8A, F13B, ALDH1B1

Column: pone.0191701.s005.xlsx-S1_Focal_sCNAs-Unnamed_7
Genes (57): C8G, CFAP410, ARSA, SLC17A6, CPT1B, LFNG, ARAP2, DGKQ, DVL1, PTPRM, CYBA, CALCR, ATP2B1, RASGRP3, FGF19, FOXD4, AIRE, GNG11, CCND3, LYZ, HDLBP, CXADR, ADAM18, LMAN2, MCCC1, CSN2, STXBP4, SLC6A3, KHDRBS2, CTPS1, MIPOL1, PAX9, DLGAP2, MMP20, EYS, MKKS, CA5A, GJD2, PMS2, ARL17A, ACHE, KIF2B, AMH, ECHS1, PLPP5, ANK3, EIF4EBP2, PNMT, TRNT1, SERPINB5, GAS6, CRKL, NR5A2, P2RX2, CD19, BCAT1, DRD4

Column: pone.0191701.s005.xlsx-S1_Focal_sCNAs-Unnamed_8
Genes (56): AP2A2, DTHD1, ENTPD2, ABR, CRBN, CLN3, MLANA, MDM2, ASNS, CDC5L, RAC1, STH, TYMP, ADAM9, CBS, CYC1, CHKB, ANO3, GNAZ, DUSP8, FGFR3, KRIT1, TCAP, SLC9A3, CFH, EPS8, NUDT2, LPCAT4, GALNS, AKT1, LTO1, ARHGEF10, GNGT1, PRELID1, HK1, STXBP4, GABRD, CBFA2T3, PNN, EDN2, SERPINB8, BTG1, NUDT1, INPP5A, CSN3, LAMP1, TSLIG3A, YAP1, ATP5PO, KLF5, GALNT9, OR4N4, NCAM2, BTBD3, ATP5F1D, TGIF1

Column: pone.0191701.s005.xlsx-S1_Focal_sCNAs-Unnamed_9
Genes (56): RAB24, TYMS, AZGP1, GOLGA8B, EPHA5, CRK, TERT, PDCD1, ASCL2, COX6A2, HRAS, KBTBD11, SERPINB10, CFHR1, EEF1D, CEP126, ACACB, CSRP2, AQP3, CDH15, GNB1, GUCA2A, SSTR1, GRK1, UTF1, ADGRB1, DNAH8, FCN1, HNRNPH3, CKB, GAK, CDK1, CPT1B, PDGFA, GLDC, AADAC, SERPIND1, PEX1, TMPRSS15, KANSL1, RAP1B, COL6A1, MVD, PTTG1IP, TCIM, AZU1, MAPK11, RPA3, FLRT3, CD36, CNTN4, MUC15, EP400, MEMO1, STARD3, GUCY2C

Column: pone.0191701.s005.xlsx-S1_Focal_sCNAs-Unnamed_10
Genes (63): PI4KA, NODAL, FSCN1, ABCA3, AP1S1, CD81, FCN2, CFHR2, ACADS, CYC1, TYMP, CRIM1, SLC29A1, MAPK12, CLN5, GLI4, HCN2, ACO1, CDK6, DPYSL4, PEX10, DCN, SERPINB13, CYBA, GEMIN2, CRIP1, INSL4, BTG3, CFAP300, SLC5A12, IRF7, CFAP410, ADD1, CDH4, PPP1R7, PRKAR1B, ABCA2, POTEB, A2M, SOX1, TRIP13, EGR2, AQP7, LRRC37A2, ACTL6A, TLE5, FBXO25, PIEZO1, COL6A2, GNRHR, IDUA, DPH1, TFPI2, NSD1, IKZF3, LAMP5, YES1, TM2D2, FBRSL1, CTF1, YEATS4, GUCA2B, GYS2

Column: pone.0191701.s005.xlsx-S1_Focal_sCNAs-Unnamed_11
Genes (63): PDCD6, EPYC, CYP11B1, ANO5, ABL1, COL1A2, AGTR1, SERPINB3, APC, FUT7, TFDP1, BNIP1, TMEM50B, CDK12, MAFK, ADRA2C, IDO2, TMEM123, DACH1, TUBGCP2, ESF1, MXD3, FARP2, ACAT1, IL17C, BET1, GLP1R, PRKCZ, CUX1, ZNF12, ARHGDIG, HIC1, TTC27, CHRNA4, PDC, MUC2, ABCF1, LETM1, CRIP2, MBL2, PCBD1, DYRK2, ALDH2, BAG1, GPT, HTN1, NOC4L, CSMD1, SBF1, SEC23A, MAPK1, FBLN1, MYCL, PLIN2, AMH, CRYAA, CD151, ABR, DPEP1, IAPP, BSG, ZBTB14, JAK2

Column: pone.0191701.s005.xlsx-S1_Focal_sCNAs-Unnamed_12
Genes (65): TRAPPC2L, SERPINA3, SPTLC3, DIO3, PPARA, CSTB, BIRC2, NFIB, ATP2A2, APOBEC1, SERPINB4, PPA1, ATP6V0C, CA9, PUS1, ABO, CDC34, DUX4, AIMP2, CCT2, PLA2G4A, CANX, BCHE, CYP51A1, GUCA1A, ALDH7A1, MAD1L1, DCT, ACADVL, ADAM32, SCNN1D, COL9A3, SLC12A7, MNT, CTSD, GRIN1, FUS, CYP3A7, CRISP1, MUC6, GRINA, PPP1R1B, MYL5, PRKG1, RUNX1, PPP6R2, FANCA, KCNJ8, SVIP, HTN3, CYP11B2, ATP5F1D, MYOM1, STK25, SLC7A4, NFYC, SLC30A6, TDRP, CUL4A, PFN3, DUSP6, TOGARAM1, OR4M2, SAMD9, ATP5ME

Column: pone.0191701.s005.xlsx-S1_Focal_sCNAs-Unnamed_13
Genes (63): BANP, CLTB, CCIN, ERICH1, ARHGDIB, C21orf91, PTPRD, CYP3A4, BIRC6, AZU1, EDNRB, EIF3B, HSF1, ITGAD, PRF1, KIF16B, KCNC2, NUDT2, TPPP, PDE6B, SERPINB7, BCL7A, TFAM, IGFBP7, PRMT2, MAPK11, ZBED4, PPT1, PTGS2, SKI, USP14, EEF1D, ALOX12, DYNC1H1, PROZ, MIEN1, EEF1A2, FRS2, DDX51, CCNF, DYNC1I1, POLR2L, GUCA1B, UBE2L3, CBR1, MYO1C, CP, AGER, PASK, CYTH3, LCN1, CRMP1, VPS50, GALNS, KLHL28, DRD4, CIRBP, BIRC3, AKT1, AK1, LUZP2, CAMK4, LDHB

Column: pone.0191701.s005.xlsx-S1_Focal_sCNAs-Unnamed_14
Genes (64): AOX1, ART4, RFX3, CAST, EIF5, HSP90AB1, VENTX, TONSL, ITGAL, GNAI1, GLI4, PRPF39, NKX2-5, PGAP3, AIF1, POLR2B, TASP1, CLCN7, KDELR2, GPC5, MAPK12, UBE2D1, NOTCH1, PSMD13, NPBWR2, DLGAP1, CD72, TNFRSF4, CBR3, SCARB1, CNN2, EXOC3, BDKRB1, SCO2, CHODL, CPA3, SOCS6, RLF, HCN2, VPREB1, ANGPT1, ADAP1, ALOX12B, SRGN, CDC16, MGP, PTPRC, NLRC4, ASS1, ZNF596, CPSF6, CDT1, DRC4, ATM, RBM48, ITGB2, CYP3A5, NSD2, CTBP1, ATG4B, OR1D2, LUM, DUSP8, AQP3

Column: pone.0191701.s005.xlsx-S1_Focal_sCNAs-Unnamed_15
Genes (58): ECI1, LMO7, KITLG, YIPF4, VPS4B, ZNF74, CASP1, RLN1, DGKQ, CCNH, PLEC, PAK5, BCAT1, ATP5MC3, IQCE, SBF1, CMKLR1, REST, CPB1, ITGAM, RNH1, AQP7, PAFAH1B1, WIPI2, EPHB4, ANK1, CLTA, BDKRB2, NELFA, ANO7, HRAS, C8G, PAEP, TUBGCP3, DBN1, ZNF469, PABPC4, MMP23B, GRIP1, CCDC6, GML, CALY, CSNK1G2, RGS1, MIS18BP1, MC1R, KCNQ2, RABL2B, ATP6V1G2, CBS, BSG, LPIN2, LSS, MDFI, PSAP, MGST1, GNG11, ARL17B

Column: pone.0191701.s005.xlsx-S1_Focal_sCNAs-Unnamed_16
Genes (63): RNF166, STATH, CNTFR, LAMA5, IRX4, BICD1, MYF5, RGS2, GFUS, ANKEF1, MMP23B, MEA1, CFD, THAP4, IGF2, DRD5, WNT7B, CASP4, PCDH9, CDO1, ITGAX, ABCA4, COL6A1, EIF2AK1, OR4F21, THOC1, PDE3A, SAMD9L, SUN1, LZTR1, DNASE1L2, CACNA1B, BMPR2, SLBP, CD226, RHOBTB1, RPLP2, BAK1, COX6A1, BRF1, DPY30, BAG1, ALOX15, SUPV3L1, RLN2, EPO, KCNQ4, CFAP46, MLC1, GNGT1, IL22, ECT2, SERPINF1, DOCK2, FANCM, NDUFV3, CDC34, GPR20, PTGDS, ASPH, RASA3, CALM1, MVD

Column: pone.0191701.s005.xlsx-S1_Focal_sCNAs-Unnamed_17
Genes (62): SLC35E3, PCNT, MECOM, ATP11A, SCT, CELSR1, KYAT1, SNAPC4, CFB, HEPACAM2, SERPINA6, GPT, DGAT1, MYF6, COL6A2, RIMS3, TACR2, E4F1, PDE6H, CETN3, NDC80, FANCG, ZWINT, MYT1, DRD1, MAEA, EVC, ARID3A, MAPK8IP2, SLC1A1, HSP90AA1, ALOX15B, GNB2, RGS13, GAL3ST2, CCZ1, CASP8, C1R, MOCS1, LRRC27, GRM3, NDUFAF5, KIF22, PITPNA, RTTN, CHMP1A, CASP5, ACADM, TOP3B, CA9, CEP72, FSCB, ALPL, ZC3H18, INS, SULT1E1, CIRBP, INTS1, ATP6V1C1, POU4F1, CRY1, TNFRSF14

Column: pone.0191701.s005.xlsx-S1_Focal_sCNAs-Unnamed_18
Genes (63): TRAF2, PDE9A, GALT, DAO, ARRB2, HGF, AADAC, TALDO1, GRINA, JAG2, NTSR1, EFNA2, MYL12A, ENTPD2, PIK3C2G, PPP1R12A, ZNF365, CHD1, P2RX6, ADORA3, AHRR, SNX8, OSGIN2, ADGRA1, CASP10, IRF7, ZMPSTE24, CDH19, C1S, NFKBIE, TNFRSF18, CTSC, SERPINF2, UGT2B4, MCF2L, RPL13, GHSR, CRYAA, GFER, SLC22A31, FAM133B, PCGF3, SLC25A16, MIOS, DUSP1, RERE, GPAA1, SEL1L2, PPP6R2, FOXN3, FGFR3, GOLGA6L6, PLXNB2, ING5, AGFG2, MAZ, SLC25A21, CCIN, RO60, IL26, SMARCA2, CNN2, BMP5

Column: pone.0191701.s005.xlsx-S1_Focal_sCNAs-Unnamed_19
Genes (64): NFYA, CHGA, NEU4, MRM2, A1BG, LHX3, FOXH1, OPRL1, KLC1, ACP3, B4GALT1, CA1, C3AR1, SLC9D1, BRD1, F12, SLX4IP, PPIE, SNAPC3, CD28, NKX6-2, UCHL3, SGPL1, DDX10, CDK9, GAK, ISG15, ZFPM1, HAGH, NAP1L1, PDK4, TIMM21, SNAP29, MIA2, CSNK1G2, PTPRO, DTX1, CSTB, PHKG2, SPON2, DKK1, EPB41L3, ELANE, ADGRB2, MRPL36, CAND1, TPR, GOLGA6L6, AP3S1, LRCH4, DST, ZBED4, KCNQ1, PFKL, AGL, RNF216, CD72, TSPAN4, HSF1, ASGR1, UGT2B7, SPG7, RPA1, GYG1

Column: pone.0191701.s005.xlsx-S1_Focal_sCNAs-Unnamed_20
Genes (63): DDX21, CSTF2T, C1QA, CAP1, PEX6, COX7C, CHN1, GET4, DAPK3, BYSL, KNDC1, PPM1F, NCAPH2, UGT2B10, RASSF7, NTS, ASGR2, ALX3, SMCHD1, LY6E, TYRP1, SCEL, MCM7, DLG2, CKB, EIF2B1, SSNA1, MTERF4, PLCH2, BRD9, YWHAE, MACROD2, TMX3, HBA1, IL12A, CEL, DCUN1D2, ZNF853, TACC3, ADCY5, PEX1, PKNOX1, DNAJA1, CDKN2A, APC, DSCAM, DORIP1, B3GALT2, LSP1, GRK4, PPP4C, GAMT, RECQL4, MARK3, FGFR4, SCO2, ACTN4, CACNA1C, PSMA7, SLC7A5, CA2, SAXO6, RECQL

Column: pone.0191701.s005.xlsx-S1_Focal_sCNAs-Unnamed_21
Genes (62): MXD4, MKNK2, ST8SIA1, TBC1D4, LY6H, MAPK3, CYP2W1, PPP2R5C, NPTX2, PGC, ADPRH, RCAN1, ZDHHC4, TRIM23, AP2A1, FDX1, CHRNA1, MOV10L1, UGT2B15, CDKN2B, AMPD1, PKDREJ, CDK14, FOXI1, SLC35E2B, CHST3, CLUL1, HIC2, STX2, IFITM1, HTT, CRIP1, TRAPPC6B, ISM1, EDF1, PAWR, HBA2, SIRT1, C2, PWP2, NUP107, CFD, ASPA, CNDP2, CA3, PTK6, CCND2, HAPLN1, ZDHHC11, CDK10, PRG4, MTG1, LRRC14, C1QB, MUC2, ZNF778, FOXJ3, OR1D5, IL11RA, KPNA4, VLDLR, PCID2

Column: pone.0191701.s005.xlsx-S1_Focal_sCNAs-Unnamed_22
Genes (63): AMPD2, CFHR4, CCDC102B, LPCAT1, RPL10L, GOLGA3, DYRK1A, RER1, RABL2B, OCM2, C4A, POLH, ACSF3, FLT4, HERC4, SCMH1, ARID3A, PRAME, D2HGDH, SLCO1A2, PRSS8, PTPRB, NDUFB6, ATP1B2, HBM, AGTR1, CPLX1, FUT4, HGFAC, UPF3A, BRSK2, HELB, ABCB1, ARSB, CLIC3, CLK1, S100B, MIOX, CA8, CRIP2, C1GALT1, VPS26A, C1QC, CD4, TONSL, GPX4, TM4SF1, ZNF623, MPDZ, VPS9D1, OR1G1, SYCE1, ENOSF1, UGT2B17, CLTA, GPC6, MOK, COL5A1, RPS21, AKT2, DNAAF5, MUC6, CSF2

Column: pone.0191701.s005.xlsx-S1_Focal_sCNAs-Unnamed_23
Genes (60): GRTP1, HBQ1, DOC2B, CSNK1G3, NOC2L, EEF2, CRAT, PPP2R5D, IFITM3, CFHR3, SPRY2, GRIA4, NETO1, TNFAIP2, SLC19A1, COL3A1, CD9, GTF2H3, CNTFR, MIPOL1, SOX5, NFX1, GZMM, SERPINE1, PUF60, ABCB4, CHST12, APLP1, PRAP1, HMX1, SRMS, SDF2L1, CLPTM1L, SLC26A1, RAB3IP, C4B, AMY1A, MACF1, PLEC, CTNNA3, ALDH7A1, MBNL1, ATP2A3, SLC5A2, POLR2L, ALCAM, SPOCK2, PANX2, GABRP, TMPRSS11D, PPP1R26, GRAMD4, CER1, PTPRR, PIEZO1, CALB1, ERG, INTS15, CA6, DIO2

Column: pone.0191701.s005.xlsx-S1_Focal_sCNAs-Unnamed_24
Genes (61): DMRT1, SNAI3, OAZ1, GFUS, GRM5, BHMT, IDUA, DBH, ABCC4, NRBF2, PPIL2, EFNA2, TRAF3, SYT1, GRK6, UGT2B11, ADPRHL1, DIO3, METTL4, FGFRL1, MICU1, SCARF1, MLF1, CD27, AMY1B, DDR1, SEC16A, FAM20C, TAF4, SUMO3, CAPZB, MLC1, DEAF1, PTK7, ZNF511, SPN, LRFN5, OR4F3, PON1, HBZ, PCOLCE, ALG12, HPD, RUNX1T1, TUBB3, ETS2, NKD2, PUM3, BEST3, VCAN, PSMD13, CNDP1, NPR2, C2CD5, ZC3H3, FBXL18, APOC1, COL5A2, ATP1B3, HEYL, C1QBP

Column: pone.0191701.s005.xlsx-S1_Focal_sCNAs-Unnamed_25
Genes (57): RCL1, PON2, PALM, TSPAN8, DYNC1H1, BOP1, IGFALS, ARHGAP28, CD69, SPACA7, ATF2, CDH17, BTF3, ELANE, CLEC14A, PIBF1, TUBB4B, XRCC3, MMP17, ATP6V1A, TSPAN15, MICALL2, PAX5, SERPINB12, CD68, CTU2, PRPH2, GRM6, LETM1, AMY1C, RUNX2, LRRC10, SARDH, PSCA, GART, RNH1, UGT2A1, SULT1A2, PIGG, USP42, CISD1, TCEA2, MME, PRDM7, IFITM2, GUCY1A2, CRELD2, HPCAL4, CRB1, MAPK8IP2, DMXL1, TFF1, ELAVL2, RPH3AL, CASP9, ABCC9, SSU72

Column: pone.0191701.s005.xlsx-S1_Focal_sCNAs-Unnamed_26
Genes (60): AMY2A, COLEC12, DNM1, SLCO1B1, GLRX2, ALX1, ADGRL3, RUNX3, TRIT1, UBAC1, CEBPD, EIF5, PABPN1L, FANCG, PON3, CCND3, CTLA4, GAMT, HK3, POLR2E, MPG, DMRT2, SRF, LY6D, TNRC18, MRPL23, CHAMP1, MSI1, SERPINB11, APOC2, TCF25, SOX21, KIFBP, POLR2J, C6, EFNA5, TPD52L2, TTYH3, ATR, SDF4, PGM5, CHD3, MMP1, RSPH14, MDGA2, HLCS, DNAJC12, SCRIB, SGSM2, PWWP2B, TFF2, STX4, LRPAP1, PLXNB2, CCDC127, NDUFB5, PKP3, CDKN1B, ADM2, UVSSA

Column: pone.0191701.s005.xlsx-S1_Focal_sCNAs-Unnamed_27
Genes (57): APOC4, BCHE, ZFYVE28, BRD1, TNFRSF8, TOR1A, MTA1, PCDH15, OLFM1, PSIP1, CHRNB1, STAP1, UCHL5, TRABD, PSMG3, TBCC, CDC5L, PAOX, ZCCHC14, PTPN12, SIRT3, HMGN1, HNRNPAB, TNFRSF6B, TMEM255B, HIVEP3, PPFIA2, PRSS3, FOXD4, POLRMT, CLDN11, AMY2B, FBXL6, RPLP2, STRAP, SULT1A1, TAF6, JRK, PRPF8, MMP3, PLEKHG4B, EMILIN2, CHD4, MSX1, PALD1, CHRNB3, FBN2, FBXO33, DSEL, KLF12, MXRA8, TFF3, GNA11, C7, MVK, NDUFB10, DLX1

Column: pone.0191701.s005.xlsx-S1_Focal_sCNAs-Unnamed_28
Genes (57): SLC6A19, INSL6, EML1, CDKN1A, MLANA, FOXL2, APOE, TRAPPC10, DGAT1, FER, DLX2, SRI, DIS3, ENDOG, CREBL2, OPLAH, P2RY1, OXCT2, HNRNPH1, BAG5, SULT1A3, MMP7, ODR4, TBC1D22A, L3MBTL4, AGPAT2, COX6C, CPNE7, SELENOO, SCT, BICC1, GNA15, C9, INTS11, MYL5, RHOC, NEUROG3, BET1L, CHRNE, SLCO1B3, CHLSN, FUOM, VEGFA, DIPK1C, PRTN3, LGR5, YPEL1, HAUS3, MYL2, OSBPL2, SULT1B1, TFR2, RAP1GAP2, NME3, CDA, GLCCI1, PRMT2

Column: pone.0191701.s005.xlsx-S1_Focal_sCNAs-Unnamed_29
Genes (59): HDAC10, KDM4C, GPAA1, PDE6B, NME4, CBLN2, DDX11, NFYB, IFNAR1, C1orf159, TBX6, TRPM2, ATXN10, ATP1A1, ENTR1, HRH2, ATP5MJ, SMAP2, TMPRSS11E, CRH, CLDN7, LHX9, TFEB, CARD11, SLC49A3, MED15, CDK11B, GLRX, GALT, MYL12B, KLK3, DAGLB, TALDO1, CASR, CDSN, MTERF1, ARID5B, ARFRP1, GALC, TRIP6, MYCBP2, MMP8, CPSF1, ABL2, CCL19, DYNC1I2, CEND1, ENG, PFN2, IRX2, STK32C, GOLT1B, PTBP1, GALNT4, GNG7, ASCC1, CAMK4, IL17C, SLC6A18

Column: pone.0191701.s005.xlsx-S1_Focal_sCNAs-Unnamed_30
Genes (58): KCNMB1, U2AF1, FOXH1, PHYHIPL, SERPINI1, CLIC1, B4GALT1, THAP7, CCL21, ANKRD11, SMG6, MAN1B1, FBXO15, CDHR5, LIN7A, RGS18, TMEM175, CRK, EXO5, NTHL1, KANK1, ATP5PB, CCZ1B, SHANK3, PPP2R2C, NOS1, AURKAIP1, MMP10, IFNAR2, GTF2A1, ATP1A3, EEF1B2, TAFA5, HINT1, SLC6A19, ZFTRAF1, TGFB1I1, DERA, UGT2B28, ZFAND2A, LRRC14B, CDC42, CYP7A1, MKNK2, DDIT4, CAMLG, TGDS, RPS15, ACTA1, CDC42BPB, TH, FCN1, CBLB, RGS19, TFPI2, SUPT3H, ATN1, VGF

Column: pone.0191701.s005.xlsx-S1_Focal_sCNAs-Unnamed_31
Genes (54): HSD17B4, RGS12, RECQL4, CDC73, BCL9, ZFP69B, COX19, MRPL20, NCAPH2, VPS28, GLDC, TOLLIP, KCNK5, BRF1, PMPCA, TCFL5, UBE2G2, GPX4, MMP12, TUFM, SLC6A18, ZAN, OAS1, FZD1, ACTN2, RASSF9, CLPS, TRAPPC2L, MYPN, DECR1, ODAM, RANBP6, CAST, SHB, CTNS, SLC29A4, FRZB, IFNGR2, OR1A2, TUBGCP6, SERPINI2, WBP11, FCN2, SLITRK5, CD52, NTN3, LCP2, DNAJB12, CD80, DOK6, ATP4A, TSPAN4, STK11, PHC1

Column: pone.0191701.s005.xlsx-S1_Focal_sCNAs-Unnamed_32
Genes (55): HSP90AA1, TESK1, GTSE1, DLG4, SLCO1C1, ADO, AXL, DPYS, ADRM1, BRDT, CFHR5, PIDD1, RCC1, GZMM, DOC2A, CCNB1, FBXL3, TIMM22, LTC4S, ZNF3, COL11A2, EMP1, GATD3, UBA6, IL3, CD86, TCF3, PIK3CA, DNAJA1, ADORA1, KLHL22, TECPR2, PDPK1, ATAD3A, CD274, KLHDC4, TNNI2, GAD1, TMEM129, FRG2B, SGCE, GLIPR1, LRRC14, RNF4, NELFB, FPGS, MMP13, LRRC14B, RSPH10B, NCR2, PPCS, OAS2, LRRC20, HGH1, IL10RB

Column: pone.0191701.s005.xlsx-S1_Focal_sCNAs-Unnamed_33
Genes (57): ITGB2, MOV10L1, MRE11, PLD1, TNNT3, S100P, MADCAM1, LAMA1, PDXK, AK3, CAPZA1, MED20, MGAT1, EXOSC4, TLN1, PCDH17, MATK, DEF8, ZMYND12, UGT2A3, HMSD, CLCN6, LMF2, DPH1, PARP1, PKD1, FUT7, OGFR, CLDN12, GEMIN4, E2F5, ZKSCAN1, DGCR6L, ATF6B, PNPLA2, MSTN, CD47, BAX, SIVA1, HMCN1, CCNH, KERA, ENO2, OAS3, HIRIP3, FAM53A, COL28A1, PLEKHA5, ZNF623, IFI27, GPSM1, SLC29A3, PANK4, KCNN2, IFNA1, SPRN, GPR146

Column: pone.0191701.s005.xlsx-S1_Focal_sCNAs-Unnamed_34
Genes (53): BCAT2, DVL2, EXT1, ADSS2, KRR1, RCOR1, ZSCAN21, HES4, TPM2, POLR1C, EIF3C, ATP6V1G3, MTNR1B, NOA1, GLOD4, EPS8, CABCOCO1, RASSF7, PLOD2, SLC39A4, MACROH2A2, CDH6, KCNE1, MAPK14, COL8A1, GLE1, AMZ1, GADD45B, P2RX4, ETNK1, NT5C1A, GRID2IP, CLCNKA, PTP4A3, SEMA3E, IFNA2, RPL3L, MSX2, RRP1, CASQ2, SF3A2, DIDO1, LMNB1, NDFIP2, GLS, RIMBP3, PHRF1, TTC38, ITPK1, BANP, SPATA6L, KLHDC7B, SH3BP2

Column: pone.0191701.s005.xlsx-S1_Focal_sCNAs-Unnamed_35
Genes (53): CSNK2B, CDH9, SCARF2, PACS2, INPP5K, JAG2, TMEM184A, KLHL1, ETV6, AP3D1, GOLGA2, NFIC, MAD2L1BP, RUFY2, SIGIRR, PUF60, AGT, EFNB3, MAGI2, LRRC30, MCM3AP, CD2, IFNA4, TRRAP, BCKDHA, H2AJ, PYCR3, NEK7, PLSCR1, BCL7C, CP, NDOR1, MFSD2A, NPM1, VCP, KCNJ6, CLCNKB, IFITM1, HRH3, VWA1, RPS2, EYA1, NPAT, CMKLR2, PHLDA1, P2RX7, CABS1, LNPEP, WFS1, TMEM26, CDC37L1, JPH3, RNF212

Column: pone.0191701.s005.xlsx-S1_Focal_sCNAs-Unnamed_36
Genes (53): RECK, DENND3, RAB21, PHPT1, MAPK9, BUD31, FABP4, OAZ1, YTHDC1, BCL3, BRAT1, ASPNAT, KLC1, NADK, DMTF1, RAPGEF1, RIC8A, HOXD1, IFNA5, PRKCI, DENND1B, CUL7, RTKN2, BRSK2, CYP21A2, MIOX, PEBP1, ALDH9A1, CCAR1, LMO3, CPA3, PMS2, CNR2, ABCG1, FGF6, CD53, TAOK2, PLGRKT, TMCO2, PRPF6, EIF4A1, NSD2, MRM3, PGR, CDH10, GGTLC2, LOX, PPP1R13B, CAPN15, KCNJ15, RBM26, DBNDD1, MED16

Column: pone.0191701.s005.xlsx-S1_Focal_sCNAs-Unnamed_37
Genes (53): IL17REL, IFNA6, PRCP, KIF26A, PTX3, GRIN1, HOXD3, SS18L1, WDR4, SAR1A, CMAS, EPS8L2, MARK3, COL16A1, POLN, TRMU, ASPM, ZNF684, NELFA, CPB1, TMPRSS11B, SLC52A2, MMEL1, FSTL3, CDH12, ZDHHC17, ZNF646, ZNG1A, OCM, FKBP4, FBXO31, CEACAM1, FABP5, TSPAN32, ATOH7, MAN2A1, AKAP9, EIF5A, PLOD3, SSTR5, ANAPC2, CD58, DNPH1, PLA2G1B, PROP1, PCDH20, APCS, GRHPR, SDK1, ZC3H3, VPS53, PALM, LSS

Column: pone.0191701.s005.xlsx-S1_Focal_sCNAs-Unnamed_38
Genes (54): ZNF141, CITED4, MGAT4C, FOXM1, CNPY3, TECRL, NICOL1, ELOB, APOA2, ARC, BRINP3, TSR1, GPR132, DPP7, ACAT1, APC2, RERGL, RGP1, MX1, CDH18, AP4M1, MTG2, FTCD, PANX2, SLC16A9, IFNA7, RDX, HOXD4, GSDMD, POLR2E, OR4F5, DENND6B, BET1, CDT1, BLVRB, POLE, CDH23, MCC, CORT, ATXN3, CHID1, ENO3, SETD1A, RAP2B, OBI1, RIC1, LCN1, CPOX, RARS1, FNTA, DAXX, TSSC4, CHI3L2, AKAIN1

Column: pone.0191701.s005.xlsx-S1_Focal_sCNAs-Unnamed_39
Genes (55): PPP1CC, FGF11, MAP1LC3B, HSF2BP, SLC25A22, SLC34A1, GEM, TPSAB1, ATP5MF, HOXD8, SLFNL1, OBP2A, ABCA7, IFITM3, RARRES1, IFNA8, BORA, CDK7, POLRMT, CSTA, GMEB2, PIM3, DNAH8, UNCX, LCN2, CCDC59, GAPDH, FAM13C, CINP, MELK, FRS3, MEF2C, RNF40, FASLG, SEMA3A, MX2, SLBP, ACP2, BOP1, C18orf63, RSPH10B2, DDOST, PLBD1, SLN, DMRT3, ADCY2, KCNT2, PBLD, NDUFB1, C5AR1, SRR, ZNF280A, ZNF696, CLCA1, CERK

Column: pone.0191701.s005.xlsx-S1_Focal_sCNAs-Unnamed_40
Genes (56): SLIT3, PAM, CDCA4, SEMA3C, TRPC6, ALG12, SLC22A7, DRD3, IFNA10, DFFA, DEAF1, ARHGAP39, TSC2, GNB3, NDUFV3, MUC12, NXN, ADRA1B, CA11, DXO, REEP3, RUSC2, ACOX3, CIMAP1B, NPBWR1, ZBTB41, FDCSP, MRPS2, ARF1, ACRV1, MVP, UQCR11, LMX1B, HOXD9, RRP1B, SERPINA5, PGGHG, TRHDE, TDRD3, RIMKLA, GP1BA, NAT1, ERMP1, ELFN1, SPIRE2, PRKAB1, ZNF280B, MAP2K2, MORN1, SCRIB, CNN3, CDO1, SLCO4A1, PYROXD1, NPFFR1, SHOX2

Column: pone.0191701.s005.xlsx-S1_Focal_sCNAs-Unnamed_41
Genes (55): PDCD1LG2, SNCB, SHARPIN, ARPC1B, STMN3, DIP2A, C1orf53, CPZ, PSMD9, ZFP69, PCSK1, ECT2, DBF4, EGFL7, NOTCH1, SPX, BCKDK, METTL16, ZNF839, GPS2, ZNF469, IFNA13, NAT2, PRTN3, ACTN3, PTDSS2, SLC29A1, SLC6A15, IFITM2, SBNO2, HAS2, ADRB2, SERPINA1, SYCE3, ASTN1, CETN3, APOBEC2, CALM3, JMJD1C, DFFB, FBXL6, TMEM200C, DIAPH3, CRELD2, SI, PCNT, HOXD10, ZBTB5, CPTP, TYR, COL11A1, UBE2I, VSIR, AIFM3, GPR19

Column: pone.0191701.s005.xlsx-S1_Focal_sCNAs-Unnamed_42
Genes (50): RERG, STK10, CAPN11, FANCE, ANXA6, POFUT2, PGGT1B, FAABTP, CAPNS1, PTPN11, CRYZ, ADCY8, MOB2, SIAH2, IPMK, SERPINA4, EPPK1, SERPINC1, TMPRSS11A, HOXD11, SLITRK6, RTEL1, GUCY2D, GRIN2B, OR4F16, ODF2, CHD1, PKP3, HNF4G, IFNA14, RASA4, DOCK8, ADM, EPHA3, CD2BP2, CUL5, FBXW5, PTBP1, GNE, TLCD3A, DVL1, ZNF205, ADM2, PCP4, OPLAH, RIMBP3C, BMP8A, ARHGAP45, DDX50, NOP14

Column: pone.0191701.s005.xlsx-S1_Focal_sCNAs-Unnamed_43
Genes (50): PTPRS, HKDC1, HIC1, INF2, LRRC17, CUL9, ZNF276, TRABD, TBC1D15, ADRA1A, HOXD12, GUCY2C, PEG10, SHC2, CPSF1, SCRT1, PXMP2, ATF3, FAM193A, CIMAP1A, SOX18, PICALM, E2F2, FKBP5, PPP2R5C, IKBKB, CSF1, YDJC, CCNE1, SIRT3, ICOSLG, SLITRK1, TOPORS, IFNA16, TMPRSS11F, PLCZ1, SKIL, PAEP, CDIPT, PPIC, TOR4A, PDE9A, EPHB1, GRK2, CKMT2, CCNL2, ZNF213, ZNF354A, APC, RILP

Column: pone.0191701.s005.xlsx-S1_Focal_sCNAs-Unnamed_44
Genes (51): ATP1A2, PFKL, FZD4, SELENOO, STEAP1, TAS1R3, CAPZA3, SRCAP, ECE1, IFNA17, SIGMAR1, CTBS, NPRL3, ZFYVE21, CD22, ACSS3, LRRC56, MAF1, IL7, GYS2, AP2A2, STC2, RPS15, SLC2A2, LGMN, KCTD12, KIAA0232, TRIM23, UBR2, RNF166, EXD3, ITGAE, RASA1, PXN, TET1, ADRB3, DAZAP1, ZFTRAF1, YTHDF1, MECOM, TPD52L3, HOXD13, POP7, C11orf21, GABBR1, PTPA, CCDC116, C2CD2, RGS21, ERCC8, LRRTM3

Column: pone.0191701.s005.xlsx-S1_Focal_sCNAs-Unnamed_45
Genes (49): ATAD3B, DAAM2, H4C16, MACF1, SPATA2L, TRPM5, MYPN, DNMT3L, VPS28, ARSB, PKNOX1, HDAC10, BBS10, RABL6, IMPA1, TMEM121, GCLC, FGF18, AXIN1, HSPD1, ZNHIT1, ANGPT1, CTH, PSMC1, ATP1A4, LIME1, WDR1, AP3S1, SLC12A2, PCLO, MNT, CD33, SLAIN1, SMYD4, RAN, FGF22, APLNR, CORO1A, HLTF, PARP10, CREB3, IL33, MEGF6, IFNA21, PTGDS, GAP43, SGTA, IAPP, SYT16

Column: pone.0191701.s005.xlsx-S1_Focal_sCNAs-Unnamed_46
Genes (46): SCGB1C1, PWP2, BICRAL, AMN, SNX2, SHANK3, PLEKHN1, ATP1B1, HSPE1, INPP5E, ZBTB21, ATOX1, CEP290, PRR20A, HGH1, SH3GL1, AIFM2, GATA2, ASB4, UCKL1, DMAC1, ERP27, SPMAP2, SPATA33, JRKL, GLO1, RALGDS, DBT, COX7C, UNC13B, OVCA2, ANGPT2, RFC5, SIGLEC6, MOK, EPHA2, TIGD5, ARPC1A, MYH10, ATXN2L, RGS11, ALDH3B1, EIF3E, ITPR2, SQSTM1, SOX2

Column: pone.0191701.s005.xlsx-S1_Focal_sCNAs-Unnamed_47
Genes (49): NLRP6, MYO1C, ANAPC16, RPL7A, ALDH3B2, BET1L, ZC3H18, CRHBP, KCNA1, PERM1, AEBP2, PRR27, SEPHS2, DPYD, NPDC1, S100B, ADAM22, CACNA1H, ALDH7A1, ZNF318, STK11, ATP2B4, PPP1R16A, SH2B2, THEM6, GID8, RFX4, COA8, ANK1, GLP1R, KCNS2, SRP19, INPP1, EED, CD37, SLC43A2, THAP2, CCL27, ATP6V0E1, GBE1, UBASH3A, TUBGCP6, SEL1L, UHRF2, SSR3, IFNB1, LSM7, ENO1, SLC75A1

Column: pone.0191701.s005.xlsx-S1_Focal_sCNAs-Unnamed_48
Genes (45): AMPD3, SH3BGR, TNFAIP2, MBD3, STAG3, ANXA13, PDLIM7, GHSR, IFNW1, SLC22A31, WDR81, EXOSC4, CEND1, DR1, TBXA2R, BTBD6, KCNA5, CD79A, NR2F1, MAEA, NUP88, CCDC30, GPR180, KIFC2, KCNT1, LRRIQ1, XPO6, MTMR2, LYN, RPL6, DCAF5, PCMTD2, AVPR1B, ANKIB1, RPL12, HAPLN1, GNL1, BHMT, BAIAP3, YIPF3, ITGA6, ADAMTS14, CFAP74, EPB41, SLC37A1

Column: pone.0191701.s005.xlsx-S1_Focal_sCNAs-Unnamed_49
Genes (47): RXRA, MMP20, ZFPM1, ASAH1, TTC39B, TRAF3, METTL25, USP49, CEACAM5, IL11RA, ITGA4, SEC62, BNIP1, CPSF4, LMF2, PCGF3, MRGBP, COMMD6, OR1D2, XRCC4, APBB1, EPHA8, KCNA6, RTN4RL1, PCBP3, CARD9, GPX5, UNC5B, ITSN1, PCSK4, RHBDL1, EXOC3L4, CSF2, C4BPA, TCF3, NAPRT, ADAMTS2, ZNF629, DCTN3, C12orf60, MATN2, GOLGB1, CROT, RPLP0, S1PR1, CDHR5, LY6K

Column: pone.0191701.s005.xlsx-S1_Focal_sCNAs-Unnamed_50
Genes (47): SPON2, UGT2A2, CCDC183, GNMT, SLC33A2, GP9, WDR20, C21orf58, ASPH, CSNK1G3, KLHDC7B, INSL4, MCM4, ITGAV, CAPS2, COPS6, C4BPB, SIM2, LMNTD2, FRMPD1, MAML1, MED17, CELSR2, EPHB2, TM4SF4, CLDN6, SLC39A4, BTF3, QPRT, ABCA4, KCNJ8, CLIP1, ACAP3, CEBPA, SET, OR3A1, ST8SIA4, ARFGAP1, FAM174C, THOP1, GRM4, FREM1, STOX1, TSHR, SAMD9, TOLLIP, BIRC2

Column: pone.0191701.s005.xlsx-S1_Focal_sCNAs-Unnamed_51
Genes (45): GPR15, BRD10, MMP16, ZNF778, SLC5A3, CEBPG, CACNA1E, VRK1, EXTL2, FAM241B, YBEY, PIDD1, CLDN9, KLRB1, PDAP1, CLRN1, UBE2J2, TLE2, ATP6V1B2, ATXN2, VCAN, SH2B1, BIRC3, GFPT2, GSTA1, REEP5, ABL2, EXTL1, TACC3, SLC2A4RG, MYO1B, OR3A2, JAK2, NAV3, SLURP1, C6, TRARG1, PPP1R9A, PRICKLE4, AHNAK2, CRACR2B, PLEKHJ1, RHPN1, CEP57, SNAPC4

Column: pone.0191701.s005.xlsx-S1_Focal_sCNAs-Unnamed_52
Genes (49): ZIC1, SELPLG, RFLNB, RIMBP3B, WARS1, EYA3, TRMT61A, ZNF512B, ACSF3, MADCAM1, TSPEAR, GPR27, RIGI, SPTAN1, TMEM141, MRPL2, TBC1D10B, KCNV2, MOS, PKMYT1, SLC19A1, PUSL1, TMEM80, RLIG1, TOP1MT, NAALAD2, KLRC1, TYSND1, SMCO3, DAB2, ACADM, CDPF1, LMTK2, P2RX1, BTBD2, RACK1, GSTA2, ATP6V1C1, MXD4, NAB1, CACNA1S, P4HA2, PNPLA2, APLP2, VPS50, F3, SLC45A4, C7, MLLT3

Column: pone.0191701.s005.xlsx-S1_Focal_sCNAs-Unnamed_53
Genes (45): APOA1, CEACAM3, ATG12, KCNAB1, STXBP1, ANO9, SEZ6L2, MTAP, TBATA, B3GALT6, XRCC3, CPLX1, TDRD9, DMXL1, P2RX5, YAP1, ACTA1, GLIS3, DNAJB5, ADGRB1, SAPCD2, GSTA3, SF3A2, ADCK5, SLC25A40, TREM2, LIAT1, TMEM191C, RGS14, GSK3B, PIGQ, PYCR3, MYBL1, SUMO3, COL20A1, C9, NDUFB3, RNF126, PHRF1, OSBPL8, FABP3, CAPN2, KLRC2, SFSWAP, ZKSCAN5

Column: pone.0191701.s005.xlsx-S1_Focal_sCNAs-Unnamed_54
Genes (45): SON, CPLX2, FMO5, ME3, CAMK4, PLPP2, SIGIRR, KLRC3, NDUFB6, CASQ1, TBX5, DCAF12, ANKRD9, ACTN2, CEACAM7, LYNX1, NBN, NDUFS1, ATOH7, APOA4, SLC17A9, SNAI3, NUPR1, TMEM250, PHTF2, PRXL2B, WDR18, DHFR, TPH2, SURF1, GSTA4, FXR1, PAFAH1B1, GTF2E1, FGR, MAPK15, CLDN15, SYNGR3, NREP, CCDC171, YY1, SLC15A5, BLK, SLC26A1, TREM1

Column: pone.0191701.s005.xlsx-S1_Focal_sCNAs-Unnamed_55
Genes (42): GTF2H4, CTU2, NEUROD1, BRI3, C10orf105, SURF2, CD1A, GPR68, BTNL3, IL32, MAN2B2, EFNA5, TFF1, SERPINF1, GLIPR1L2, NFIB, GTPBP2, GBP1, CEACAM8, MIB2, CLBA1, KLRD1, GYG1, LURAP1L, ZNF707, GPR83, LAT, RIPK4, GATAD1, RIC8A, MTOR, S1PR4, B4GALNT4, UAP1L1, APOC3, B3GALNT1, REXO1, BMP1, ADAR, CAMK2A, ZNF658, TBX3

Column: pone.0191701.s005.xlsx-S1_Focal_sCNAs-Unnamed_56
Genes (45): NFX1, CASD1, TSPAN19, ODF1, FNDC11, CAMLG, TECPR1, KRAS, AGPAT3, FUCA1, SAMD11, NFE2L2, TMEM203, TNFSF10, NSG1, LMAN2, EPS8L2, GUCA1A, SNCAIP, GATD1, ADORA1, ZDHHC21, POLR3D, MRPS18A, SURF4, TFF2, NHERF2, PLD4, PYCARD, HNF1A, SPATA31A7, TMEM191B, PABPN1L, TCL1A, GBP2, CEACAM4, SLC52A2, PLPPR3, HCLS1, PER1, AP3D1, F2R, CD1B, ARCN1, SRSF8

Column: pone.0191701.s005.xlsx-S1_Focal_sCNAs-Unnamed_57
Genes (42): ORC2, MGAT4B, RHOG, KRTAP5-1, PTCD1, ADSS1, GSDMD, LAG3, TMEM243, ABHD17A, GBP3, NPR2, GPR65, RAB11FIP3, GUCA1B, TDG, TFF3, CD1C, APBA3, PRSS23, IFI6, PPDPF, MRPS10, ADORA3, GPR78, PFAS, SKIC3, MYL11, E2F7, F2RL1, SPAG8, HGD, GMPS, CHID1, NACC2, MED22, TNFRSF11B, SACK1H, TBCB, PRDM15, BNIP3L, CANX

Column: pone.0191701.s005.xlsx-S1_Focal_sCNAs-Unnamed_58
Genes (41): TMEM63B, CAST, PIERCE1, FBXO24, H1-5, TMTC2, ARHGAP1, AHSP, FBXO10, PFN1, HSP90B1, CALML6, ZFP41, GFI1, PARP1, OPRK1, PJA2, PDE1A, BIRC7, MED16, TMPRSS3, OSGIN2, SURF6, PAX5, LDHB, ZNF696, IFT140, TRAPPC10, KLF16, ENDOD1, STX18, CKM, F2RL2, USP13, GABRD, SLC25A22, B4GALT7, IFITM5, HTR1F, STEAP4, CD1D

Column: pone.0191701.s005.xlsx-S1_Focal_sCNAs-Unnamed_59
Genes (42): PDK1, CA1, TXNRD1, NRBP2, GALE, RNF44, CD1E, TMPRSS2, PRSS3, DOT1L, IL12A, PHOX2A, TELO2, PGGHG, EXPH5, ARHGAP39, TMTC3, AP2S1, GJA5, EDIL3, CFAP69, PITPNA, CCNB1, BHLHA9, DNAJC5, LCN8, FAAP20, IRAG2, CHAF1A, SLC33A1, PDE7A, COL18A1, TRAF2, PILRB, FBN2, DLK1, SAYSD1, DNAI1, FGFRL1, HCRTR2, ADSS2, ZNF771

Column: pone.0191701.s005.xlsx-S1_Focal_sCNAs-Unnamed_60
Genes (46): TBC1D9B, CD247, CCNG1, CLC, TSC22D2, SIT1, PTPRD, KISS1R, RAB38, ZC3H11D, LRP6, GNB1, KRTAP5-2, TLCD2, ARL2, PLD2, CABLES2, LRRC3, MZT1, UBC, CYTL1, SHARPIN, IGLL5, TSC1, HLA-A, CA2, PLPP6, PILRA, NUBP2, DIPK1B, CCNK, PTDSS2, GJA8, WDR97, FER, ENPP2, AGL, EBI3, ATAD3C, RBM48, TRPM2, POLR3G, ITGB5, FBXL19, PLCL1, TRERF1

Column: pone.0191701.s005.xlsx-S1_Focal_sCNAs-Unnamed_61
Genes (40): PANX1, BMAL1, IL17REL, APOBR, TTF1, LRFN2, PLIN3, TTC3, HLA-B, ZGPAT, SFN, NUDT14, N4BP3, UNG, P2RY14, LTBR, SLC34A3, CD5L, RFX3, CATSPERQ, CLPTM1, SH3TC1, PMS1, CA3, KPNA1, AGT, CCNH, FGF10, PENK, GCLM, SPINK4, MTA1, MOB2, SERPINF2, MSLN, SPATC1L, ZFC3H1, FIS1, EPPK1, RHOBTB3

Column: pone.0191701.s005.xlsx-S1_Focal_sCNAs-Unnamed_62
Genes (42): CD34, STUB1, PLAG1, AK4, CCER1, CA8, HLA-C, ARRB1, SPATC1, SYT8, KPNA4, STOML2, FBRS, SCRT1, GPR3, RLN1, COX6B1, HELZ2, PIGG, CAMSAP1, U2AF1, CHORDC1, CD14, MIDN, C16orf95, CEP170B, SP3, AARS2, FAF2, TTLL10, VAV2, TMEM60, ACTL6B, ZNF10, ELL2, POLR2A, FSTL3, M6PR, SMC4, RPS6KA5, GNAI3, FOXD1

Column: pone.0191701.s005.xlsx-S1_Focal_sCNAs-Unnamed_63
Genes (40): BLOC1S4, FYB1, HCRTR1, MAF1, GNAT2, COX7A1, CALB1, RLN2, SLX9, PSMB6, ZNF26, ZNF79, LSAMP, SRRT, PPIP5K2, TRIP11, WWC1, HLA-DMA, MUC5B, MRPL28, CIMAP1A, MAFA, MGP, APC2, RUSF1, KCNMB2, EXOSC3, RAB30, CD74, ALDH9A1, BHLHE23, TEDC1, GTPBP10, UBE2G2, ART1, CD48, ITPRID2, PLAT, XPO5, R3HDM4

Column: pone.0191701.s005.xlsx-S1_Focal_sCNAs-Unnamed_64
Genes (43): LRRC56, UBAP1, HDAC1, KLHL17, MRPL14, PARP10, GET1, RCVRN, RUNX1T1, PRR20B, TBL3, GNG5, ACSL6, MGST1, GLIPR1L1, BRD3, ABCA7, WASHC1, CRX, MAMDC4, NKAIN4, ALKBH4, STAT1, ASCL2, ZNF747, ALX3, DENND6B, CDC25C, RUNDC3B, PDCD10, RSPH1, ZNF84, TM4SF1, TMEM259, CENPF, PMP2, NRXN3, FBXW11, BKGD, C8orf82, HLA-DMB, GDF9, STK32B

Column: pone.0191701.s005.xlsx-S1_Focal_sCNAs-Unnamed_65
Genes (41): SAMD9L, ZNF140, STAT4, PRR14, PRR20C, MBNL1, GSTM1, LYAR, CDH6, POLB, RPA1, BAG5, TNFAIP8, NDUFA9, ZCWPW1, HMG20B, ZNF346, ATM, TPGS1, HLA-DOA, GDNF, RNPS1, PIM3, NOX4, UMODL1, RNF13, CHMP5, NUP214, DLK2, ZBTB48, CDH17, TIGD5, RPS6, TMEM240, AMPD1, LCN6, LRRC24, CYP2A6, POC1B, CHI3L1, CHAF1B

Column: pone.0191701.s005.xlsx-S1_Focal_sCNAs-Unnamed_66
Genes (43): TMEM52, REEP6, TSPAN17, ATP5MJ, GATD3, TFPI, AMPD2, MROH6, PPP1R16A, SCGB1C1, GATA5, GSTM2, ASPG, SLC27A6, HMGN2, CEBPD, SEMA6B, GHR, RPL26, NINJ2, TRAPPC14, POLR2K, MCM2, VKORC1, CYP2A7, SLITRK3, PRSS21, CDK2AP1, QSOX2, TREML2, HIKESHI, CCL19, CIMAP1B, FXYD2, LHX3, CDH9, SLC2A9, OTOGL, HLA-DOB, PRR20D, TEX47, TMEM8B, CHIT1

Column: pone.0191701.s005.xlsx-S1_Focal_sCNAs-Unnamed_67
Genes (42): MLF1, APTX, HMGCL, BAD, SYCE3, SLX1B, KCNK16, CHML, SCX, LCN12, OR4F3, NLGN1, CDC42BPB, AMY1A, BRAP, NLRP6, TMEM179, ZNF804B, CHRNA2, CDH10, NOP2, CCL21, ZBTB46, TBC1D14, AGRN, PDXK, PKIA, MAPK8IP3, PRR20E, TTN, GSTM3, SNX24, BAIAP2L1, GLRX, CWC15, IZUMO4, KIFC2, UQCR11, HLA-DPA1, SHBG, CYP2A13, GFI1B
